Paper: PMC10240061
Source: Rummagene, which extracts columns of genes from supplementary tables. Genes are given as human symbols even where the study used another organism, and not in the table's order.

Column: fphys-14-1184651.pdf-2-Gene
Genes (5): CSRP3 FHL1 KY LMCD1 MYOZ2

Column: Table1.XLSX-down-gene_name
Caption: Click here for additional data file
Genes (72): ABCB11 ABCG1 ALPK2 ASB18 CA3 CELSR3 CNMD CPNE4 CRPPA CSMD1 CSRP3 CYP24A1 DNAJA3 DRC7 ECH1 EDA2R ELFN2 ELOVL2 EN1 FAM110C FHL1 GFRA2 GOLGA7B GPR158 GRM4 INSYN2B ITIH6 KCNC1 KCNN3 KLHL32 KY LACTBL1 LDB3 LIPG LMCD1 LMO3 LMOD2 LRP11 MALL MPND MYH6 MYH7 MYL2 MYOZ2 NCAM2 NMRK2 NMUR1 NOX1 NR0B1 NSMF NTRK1 NYAP2 OTOG OTUD1 PADI2 PLK3 PLN PMEL PYROXD2 SCN5A SIM2 SLC12A5 SLC41A3 SLC4A8 SNX21 TCIM TECRL TMPRSS9 TNNI3K TPPP TPRN WNT4

Column: Table1.XLSX-up-gene_name
Caption: Click here for additional data file
Genes (59): ADCY2 ADH6 ADRA1A ANGPTL7 ANKRD1 ANXA4 ARG2 ARHGAP15 BAALC CD109 CDS1 COL10A1 CORIN CPXM2 CPZ CSTA DMP1 EMP1 EPHA6 FMOD GNAO1 GREM1 GRIA4 HMOX1 HPGD HPGDS IGF2BP3 ISL1 ISM1 ITGBL1 KCNG1 LAG3 LECT2 LOX LRRC49 MASP1 MFAP5 MMP10 MMP13 MYBPH MYLK NICOL1 NOXO1 NT5E ONECUT3 OSTN PLPP4 PROCA1 RAB38 RGCC RXFP3 SHISAL1 SLC6A7 THBS4 TMEM255B TTR VWC2 ZNF804A ZP3
